Gene lists read by software from the paper's tables and supplementary files (Rummagene). Names were converted to human gene symbols, whatever the organism studied; row order is not kept.

Genes (7): GOPC, RAB19, FZD6, NHLRC3, RANGAP1, PAEP, IDE
Column: fcell-10-935135.nxml--Id
Caption: (−0.063)*RANGAP1 + 0.194*GOPC +0.047*PAEP + (−0.121)*RAB19 + (−0.188)*NHLRC3 + 0.027*FZD6 + (−0.120)*IDE (Figures 3A–C; **Table 2**)  the result of Multivariate COX regression analysisRANGAP1GOPCPAEPRAB19NHLRC3FZD6IDE

Paper: PMC9291731
